Paper: PMC11258431
Gene lists read by software from the paper's tables and supplementary files (Rummagene). Names were converted to human gene symbols, whatever the organism studied; row order is not kept.

Column: ACEL-23-e14168-s001.docx-2-Protein
Genes (12): AMBP APOC2 APOH C2 C7 CFD FGA HRG SAA1 SAA4 SERPINA3 VTN

Column: ACEL-23-e14168-s001.docx-3-Protein
Genes (59): ABCA2 ADGRL1 ADGRL3 APLP2 APP ARSA BCAN CACHD1 CAMK2A CANT1 CD109 CNTNAP4 COL6A1 CPE DNASE2 DPP7 ENPP4 EPDR1 FBLN2 GNS GOLM1 HEXB IGFBP7 JAM2 LINGO1 MEGF8 MELTF MFAP2 NCAN NEGR1 NFASC NPTX1 NPTX2 NPTXR NRXN1 NRXN2 NRXN3 NTRK2 NUCB1 OMG PLD3 PLXNB2 PRDX2 PSAP PTPRZ1 RELN ROBO1 RTN4R RTN4RL2 SEMA7A SERPINI1 SIAE SIRPA SLITRK5 SORL1 SPARC SPOCK2 TNR TPI1

Column: ACEL-23-e14168-s001.docx-4-Protein
Genes (16): AMBP APOA2 APOC2 APOH APOL1 C1RL C2 C7 CFD FGA HRG PI16 SAA1 SAA4 SERPINA3 VTN

Column: ACEL-23-e14168-s001.docx-5-Protein
Genes (65): ABCA2 ADGRL1 ADGRL3 APLP2 APP ARSA BCAN CACHD1 CAMK2A CANT1 CD109 CNTNAP4 COL6A1 CPE DNASE2 DPP7 ENPP4 EPDR1 FBLN2 FSTL4 GNS GOLM1 HEXB IGFBP7 JAM2 LINGO1 LRP1 MEGF8 MELTF MFAP2 NCAN NEGR1 NFASC NPTX1 NPTX2 NPTXR NRXN1 NRXN2 NRXN3 NTM NTRK2 NUCB1 OMG PLD3 PLXNB2 PRDX2 PRRT1 PSAP PTPRZ1 RELN ROBO1 RTN4R RTN4RL2 SCG3 SEMA6A SEMA7A SIAE SIRPA SLITRK5 SORL1 SPARC SPOCK2 TNR TPI1 VGF
